Paper: PMC10961427
Source: Rummagene, which extracts columns of genes from supplementary tables. Genes are given as human symbols even where the study used another organism, and not in the table's order.

Column: fendo-15-1367229.nxml-Table_3-Unnamed_8; fendo-15-1367229.nxml-Table_3-Unnamed_9
Genes (11): FDFT1, HAAO, HDAC5, JMJD1C, NSD1, PCDH9, PNPLA3, PSTPIP1, RFXANK, SCAPER, YBX2

Column: DataSheet_1.docx-7-ENCODE_genes
Genes (34): ANAPC4, AP1S1, APOE, ARHGAP19, BCL2L13, BMAL1, CAMKMT, CPS1, CYB5B, DAGLB, FGFR4, FOXP1, GCKR, GIPR, GPR61, HAAO, HTT, JMJD1C, MLLT10, MLXIPL, NFAT5, PCDH9, PNPLA3, POC1B, PSTPIP1, RASA2, REEP3, RFXANK, SCAPER, SYT16, TNRC6B, TRIB1, WSCD2, YBX2

Column: DataSheet_1.docx-7-Linear_closest_gene
Genes (29): ANAPC4, APOE, BCL2L13, BMAL1, CAMKMT, CPS1, DAGLB, FGFR4, GCKR, GIPR, GPR61, HAAO, HTT, JMJD1C, MLLT10, MLXIPL, PCDH9, PNPLA3, POC1B, PSTPIP1, RASA2, REEP3, RFXANK, SCAPER, SYT16, TNRC6B, VGF, WSCD2, YBX2

Column: DataSheet_1.docx-8-ENCODE_genes
Genes (30): APOE, BLK, BMAL1, CPS1, DAGLB, FBXO46, FDFT1, FGFR4, FTO, FUT2, GATA4, GIPR, GPR61, HDAC5, HTT, JMJD1C, LITAF, MLLT10, MLXIPL, NEIL2, NFAT5, NSD1, NTN5, PNKD, RAC1, REEP3, TNRC6B, TRIB1, WSCD2, YBX2

Column: DataSheet_1.docx-8-Linear_closest_gene
Genes (27): APOE, BLK, BMAL1, CPS1, DAGLB, FBXO46, FDFT1, FGFR4, FTO, FUT2, GIPR, GPR61, HDAC5, HTT, JMJD1C, LITAF, MLLT10, MLXIPL, NEIL2, NSD1, NTN5, RAC1, REEP3, TMBIM1, TNRC6B, WSCD2, YBX2

Column: DataSheet_1.docx-9-ENCODE_genes
Genes (47): ANAPC4, AP1S1, APOE, ARHGAP19, BCL2L13, BLK, BMAL1, CAMKMT, CPS1, CYB5B, DAGLB, FBXO46, FDFT1, FGFR4, FOXP1, FTO, FUT2, GATA4, GCKR, GIPR, GPR61, HAAO, HDAC5, HTT, JMJD1C, LITAF, MLLT10, MLXIPL, NEIL2, NFAT5, NSD1, NTN5, PCDH9, PNKD, PNPLA3, POC1B, PSTPIP1, RAC1, RASA2, REEP3, RFXANK, SCAPER, SYT16, TNRC6B, TRIB1, WSCD2, YBX2
